Gene lists read by software from the paper's tables and supplementary files (Rummagene). Names were converted to human gene symbols, whatever the organism studied; row order is not kept.

Genes (11): SSTR4, RXFP3, NPBWR1, MTNR1A, OPRM1, CCR9, KRT1, KNG1, VEGFA, XIAP, GAPDH
Column: 13046_2018_Article_833.nxml--Gene
Caption: by 300 μL chloroform. Then the samples were mixed for 5 min. After centrifugation (1**2**)  Sequences of primers used for quantitative real-time PCR assaysKNG1CCR9OPRM1MTNR1ANPBWR1RXFP3KRT1SSTR4VEGFCyclinD1ki67Caspase-3Caspase-9XIAPGAPDH

Paper: PMC6090912
